Paper: PMC4055144
Gene lists read by software from the paper's tables and supplementary files (Rummagene). Names were converted to human gene symbols, whatever the organism studied; row order is not kept.

Column: scrt448.nxml--Gene_symbol
Caption: The MSCs expressed the ISCT markers CD**2**  A list of statistically significant (P < 0.001) genes with indicated fold changes (Log2(fold change))ADAM9ADAMTS12AGKATP2C1ATP5EATRXBAALCBRI3BST1CAV2CCDC50CDC16CDIPTCDK7CDKN2ACOL11A1COL12A1COX4I2CSTBDLG2DNAJC5DNAL4DNASE1L1DOCK7EIF5A2GALNT5HAS1HIST1H2ACHIST1H3JHMGB2HNRNPA1L2ITGBL1 a(2)JMJD6KIF16BKLF6KRT12KRT18 a(16)LILRB2LSM14BMAP3K7CLMAPK10MBOAT2MEG3MLF1MRPL11NDUFA4NME2NTN4 a(2)OXCT1P4HA3PAIP1PCM1PENKPITX1PLS3PRDX4RASSF5RBPMS a(2)SF3A3SHBSLC10A3SLC12A4SLC15A1SLC1A3SLC25A33SLC36A4SLTMSNX3SPATA32SPOCK1SYNCRIPTCEAL1TCEAL6TSPAN10U2SURPVEPH1XRCC1ZCCHC14
Genes (77): AGK, SLC1A3, JMJD6, PLS3, RASSF5, MAP3K7CL, SLC36A4, TCEAL6, CDC16, BRI3, KRT12, ADAM9, DNAL4, RBPMS, GALNT5, MBOAT2, ITGBL1, XRCC1, NME2, BST1, SF3A3, PCM1, COL12A1, SLC25A33, VEPH1, LSM14B, DOCK7, CDIPT, HNRNPA1L2, ATP2C1, DLG2, HMGB2, CDKN2A, BAALC, CSTB, MAPK10, COXFA4, ATRX, MRPL11, TCEAL1, H3C12, U2SURP, H2AC6, MLF1, KIF16B, CAV2, SHB, TSPAN10, LILRB2, KLF6, PRDX4, EIF5A2, ADAMTS12, DNAJC5, P4HA3, COX4I2, ZCCHC14, SLC15A1, SLTM, SPATA32, NTN4, PENK, CCDC50, PITX1, KRT18, PAIP1, DNASE1L1, COL11A1, SNX3, CDK7, SLC12A4, SYNCRIP, SLC10A3, ATP5F1E, OXCT1, HAS1, SPOCK1
